Paper: PMC5768355
Source: Rummagene, which extracts columns of genes from supplementary tables. Genes are given as human symbols even where the study used another organism, and not in the table's order.

Column: oncotarget-08-113673.nxml--Cancer_census_genes_most_frequently_involved_in_a_copy_number_loss
Caption: copy number loss in the LP-WGS-data did not contain NF2, CDKN2A or BAP1 (Table **3**)  ‘Cancer census genes’ most frequently involved in a copy number loss or gain in the LP-WGS-dataGene namePMS2FCGR2BEIF4A2TERTHNRNPA2B1EGFRMETRAD21KLF6NAB2MLLT6CICFAM131BPLAG1CHCHD7RECQL4NUTM2BNUTM2AETNK1DICER1CD79BPRKAR1AZNF521
Genes (24): EP300 ZMYM2 BRCA2 CHEK2 FAT1 FBXW7 PBRM1 NFIB LHFPL6 PTPN13 RB1 CACNA1D EPS15 TRIM33 NSD2 FLT3 SETD2 ROS1 RAP1GDS1 MLLT3 LCP1 MRTFA MAPK1 FOXO1

Column: oncotarget-08-113673.nxml--Unnamed_4
Genes (23): FCGR2B PRKAR1A PLAG1 CD79B EIF4A2 CHCHD7 NAB2 MET ETNK1 NUTM2B MLLT6 PMS2 EGFR FAM131B RECQL4 NUTM2A DICER1 ZNF521 KLF6 TERT CIC HNRNPA2B1 RAD21
